Paper: PMC5888435
Source: Rummagene, which extracts columns of genes from supplementary tables. Genes are given as human symbols even where the study used another organism, and not in the table's order.

Column: vetreco-2017-000238.nxml--Unnamed_0
Caption: Transverse (TV) diameter growth pattern1Diameter cm: mean, 95% CI, medianC3C4C5C6C7T1T2T3T4T5
Genes (7): SLC25A5, C6, C7, CD4, C5, C3, C4A
